Gene lists read by software from the paper's tables and supplementary files (Rummagene). Names were converted to human gene symbols, whatever the organism studied; row order is not kept.

Genes (13): CD163, CD86, CLEC10A, CXCL1, FFAR2, FFAR3, GAPDH, IL10, IL1RN, IL2, IL5, IL6, MRC1
Column: BTM2-9-e10682-s001.docx-3-Gene

Paper: PMC11561831
